Source: Rummagene, which extracts columns of genes from supplementary tables. Genes are given as human symbols even where the study used another organism, and not in the table's order.

Genes (14): AKT1 ALK APC ATM BRAF CDH1 CDKN2A CSF1R CTNNB1 DDR2 DNMT3A EGFR ERBB2 ERBB4
Column: sj-docx-1-tam-10.1177_17588359211033704.docx-0-ABL1
Caption: sj-docx-1-tam-10.1177_17588359211033704 – Supplemental material for Circulating TP53 mutations are associated with early tumor progression and poor survival in pancreatic cancer patients treated with FOLFIRINOX  Click here for additional data file

Genes (14): FBXW7 FGFR1 FGFR2 FGFR3 FLT3 FOXL2 GNA11 GNAQ GNAS HNF1A HRAS IDH1 IDH2 JAK2
Column: sj-docx-1-tam-10.1177_17588359211033704.docx-0-EZH2

Genes (14): KDR KIT KRAS MAP2K1 MET MLH1 MPL MSH6 NOTCH1 NPM1 NRAS PDGFRA PIK3CA PTEN
Column: sj-docx-1-tam-10.1177_17588359211033704.docx-0-JAK3

Genes (10): RB1 RET SMAD4 SMARCB1 SMO SRC STK11 TSC1 TSC2 VHL
Column: sj-docx-1-tam-10.1177_17588359211033704.docx-0-PTPN11

Paper: PMC8377319
